Paper: PMC9932090
Source: Rummagene, which extracts columns of genes from supplementary tables. Genes are given as human symbols even where the study used another organism, and not in the table's order.

Column: 41598_2023_29731_MOESM1_ESM.xlsx-Pathway_Analysis-gene_name
Caption: Shotgun proteomics analysis identified **1**  Supplementary Tables
Genes (35): ARAF BPTF BRD2 BSG CDC37 CDK11A CDK11B CDK4 CDK9 CHUK CLK3 CSDE1 CTTN DDR1 DDX17 DDX21 DDX5 EHD1 EIF2AK2 EIF3B GZMB HDLBP HYOU1 IKBKG IKZF3 JAK1 MAT2A PKM RAF1 RPS6KA1 RPS6KA3 RPS6KA4 RPS6KA6 SQSTM1 TXLNA
